Paper: PMC3098318
Source: Rummagene, which extracts columns of genes from supplementary tables. Genes are given as human symbols even where the study used another organism, and not in the table's order.

Column: v1.xml-Table_1-Unnamed_0
Genes (6): CYP1A1 CCL2 CXCR2 VEGFA CXCL5 MMP12
